Paper: PMC13717198
Gene lists read by software from the paper's tables and supplementary files (Rummagene). Names were converted to human gene symbols, whatever the organism studied; row order is not kept.

Column: v1.xml-Table_5-Target_gene
Genes (13): ELOVL5, ELOVL6, FADS1, FADS2, GAPDH, HSD17B12, KDELR1, LAMP1, LPCAT1, RPL32, SEC61G, SLC39A1, ZNF664
